Paper: PMC4380234
Source: Rummagene, which extracts columns of genes from supplementary tables. Genes are given as human symbols even where the study used another organism, and not in the table's order.

Column: nihms468323.nxml--Fold_Change
Caption: quantitative real time PCR (qPCR) on biological replicates of the array samples (Figure 2b, **Table 1**)  PCR-validated gene targets of p300 HAT.The numbers indicate the relative expression level fold change in cells treated with C646 for 24 h over the DMSO control. Descriptions of gene functions are taken from PubMed gene search. “-” indicates that no broad cellular function has been associated with a particular geneFAM111BHIST1H2BBUHRF1CCNE2DEPDC1XRCC2CCNA2RAD51BLMBRCA2RPA2PRSS35TRIM38MIR34ATIMP3TP53
Genes (15): BLM, BRCA2, CCNA2, CCNE2, DEPDC1, FAM111B, H2BC3, PRSS35, RAD51, RPA2, TIMP3, TP53, TRIM38, UHRF1, XRCC2
